Paper: PMC5784263
Gene lists read by software from the paper's tables and supplementary files (Rummagene). Names were converted to human gene symbols, whatever the organism studied; row order is not kept.

Column: v1.xml-Table_1-Unnamed_3
Genes (5): HMX1, F9, ATP5PF, F3, RLN2
